Paper: PMC8262184
Gene lists read by software from the paper's tables and supplementary files (Rummagene). Names were converted to human gene symbols, whatever the organism studied; row order is not kept.

Column: Table1.XLSX-50_most_frequently_altered-LUAD
Caption: Click here for additional data file
Genes (55): ATM, ATP2B4, BATF3, CACNB1, CACNG4, CALM1, CALM2, CALM3, CCL11, CDK4, CDK5, CNGB1, CNGB3, CREBBP, CREM, CSNK1A1, CSNK1A1L, CSNK2A1, CXCL9, E2F1, EP300, ERBB2, FKBP1A, FOXM1, GNAI3, GSK3B, IFNAR1, ITPR3, KPNA2, KPNB1, MAPK1, MAPK14, MAPK8, MEF2D, NFAT5, NFATC1, NFATC2, NFATC3, NFATC4, NUP214, PIM1, POU2F1, PPIA, PPP3CB, PPP3CC, PPP3R1, RELA, RELB, SLC24A2, SRI, TRPC1, TRPC4AP, TRPC5, XPO1, YWHAQ

Column: Table1.XLSX-50_most_frequently_altered-LUSC
Caption: Click here for additional data file
Genes (55): ATP2B1, ATP2B4, CACNA1B, CACNA1E, CACNB3, CACNG4, CALM2, CALM3, CATSPER2, CATSPERG, CDK4, CDK5, CSNK2A1, E2F1, EGR4, EP300, ERBB2, FKBP1A, FOXM1, GNAI1, GNAZ, GSK3B, HTR3D, IFNA5, KPNA2, KPNB1, MAPK1, MAPK14, MAPK9, MCOLN3, MEF2D, MTG1, NFAT5, NFATC1, NFATC2, NFATC3, NFATC4, NUP214, ORAI1, PPIA, PPP3R1, PRKACA, PTPRK, RELA, RYR1, SLC24A1, SLC24A2, SLC3A2, SRI, TPCN2, TRPC4AP, TRPM7, WNT5A, XPO1, YWHAQ

Column: pore-27-529240.nxml--Gene_ID
Caption: and NFAT5 were significantly correlated with a better OS in stage 2 LUSC patients. **Table 3**  The correlation of NFAT family members with smoking history of NSCLC patients (Kaplan-Meier plotter database)NFAT1NFAT2NFAT3NFAT4NFAT5
Genes (5): NFAT5, NFATC1, NFATC2, NFATC3, NFATC4
